Paper: PMC12893602
Gene lists read by software from the paper's tables and supplementary files (Rummagene). Names were converted to human gene symbols, whatever the organism studied; row order is not kept.

Column: pone.0340798.s005.csv--Genes
Genes (180): AHDC1 AHRR ARID3C BACH1 BARX1 BARX2 BCL11A BCL11B BMAL2 BNC1 CBX2 CCDC17 CDX1 CDX2 CDX4 CENPA CENPT CREB3L3 CREB3L4 DLX3 DLX4 DLX5 DMRT2 DMRTA2 DNMT1 E2F1 E2F2 E2F4 E2F7 E2F8 EHF ELF3 ELF5 EN2 ESX1 ETV3 ETV4 FOXA1 FOXA3 FOXD3 FOXE1 FOXI1 FOXI2 FOXI3 FOXJ1 FOXL2 FOXM1 FOXN1 FOXN4 FOXQ1 GATA4 GATA5 GATA6 GLI3 GRHL1 GRHL2 GRHL3 GSC HAND1 HES1 HES2 HMGA1 HMGA2 HNF1B HNF4A HNF4G HOXA1 HOXB1 HOXB13 HOXC10 HOXC12 HOXC13 HOXD11 HOXD13 IRF6 IRX2 IRX4 IRX5 ISX KLF3 KLF5 KLF6 KLF8 LIN28A LIN28B LMX1B MECOM MLXIPL MNX1 MSGN1 MTF2 MXD3 MYB MYBL1 MYBL2 MYRFL NFE2L2 NR1D1 NR1H4 NR1I2 NR3C1 ONECUT1 OVOL1 OVOL2 PAX8 PAX9 PCGF2 PITX1 POU2F3 POU3F1 POU3F4 POU5F1 PRDM1 PRDM14 PRMT3 PROX1 RARG SALL3 SALL4 SIM2 SMAD3 SMAD4 SOX1 SOX15 SOX2 SOX21 SOX7 SP8 SPDEF TBX10 TBX6 TCF4 TEAD4 TFAP2A TFAP2B TFAP2C TFCP2L1 TFDP1 TGIF2 THAP10 TP53 TP63 TP73 VDR XBP1 YBX2 ZBED2 ZBTB5 ZBTB7C ZIC2 ZIC3 ZIC5 ZIK1 ZNF124 ZNF146 ZNF215 ZNF217 ZNF273 ZNF281 ZNF367 ZNF385A ZNF431 ZNF436 ZNF474 ZNF492 ZNF519 ZNF530 ZNF562 ZNF670 ZNF695 ZNF714 ZNF724 ZNF726 ZNF732 ZNF750 ZNF85 ZNF860 ZNF90 ZNF93 ZSCAN10

Column: pone.0340798.s006.csv--TF
Genes (181): AHDC1 AHRR ARID3C ASCL3 BACH1 BARX1 BARX2 BCL11A BCL11B BMAL2 BNC1 CBX2 CCDC17 CDX1 CDX2 CDX4 CENPA CENPT CREB3L3 CREB3L4 DLX3 DLX4 DLX5 DMRT2 DMRTA2 DNMT1 E2F1 E2F2 E2F4 E2F7 E2F8 EHF ELF3 ELF5 EN2 ESX1 ETV3 ETV4 FOXA1 FOXA3 FOXD3 FOXE1 FOXI1 FOXI2 FOXI3 FOXJ1 FOXL2 FOXM1 FOXN1 FOXN4 FOXQ1 GATA4 GATA5 GATA6 GLI3 GRHL1 GRHL2 GRHL3 GSC HAND1 HES1 HES2 HMGA1 HMGA2 HNF1B HNF4A HNF4G HOXA1 HOXB1 HOXB13 HOXC10 HOXC12 HOXC13 HOXD11 HOXD13 IRF6 IRX2 IRX4 IRX5 ISX KLF3 KLF5 KLF6 KLF8 LIN28A LIN28B LMX1B MECOM MLXIPL MNX1 MSGN1 MTF2 MXD3 MYB MYBL1 MYBL2 MYRFL NFE2L2 NR1D1 NR1H4 NR1I2 NR3C1 ONECUT1 OVOL1 OVOL2 PAX8 PAX9 PCGF2 PITX1 POU2F3 POU3F1 POU3F4 POU5F1 PRDM1 PRDM14 PRMT3 PROX1 RARG SALL3 SALL4 SIM2 SMAD3 SMAD4 SOX1 SOX15 SOX2 SOX21 SOX7 SP8 SPDEF TBX10 TBX6 TCF4 TEAD4 TFAP2A TFAP2B TFAP2C TFCP2L1 TFDP1 TGIF2 THAP10 TP53 TP63 TP73 VDR XBP1 YBX2 ZBED2 ZBTB5 ZBTB7C ZIC2 ZIC3 ZIC5 ZIK1 ZNF124 ZNF146 ZNF215 ZNF217 ZNF273 ZNF281 ZNF367 ZNF385A ZNF431 ZNF436 ZNF474 ZNF492 ZNF519 ZNF530 ZNF562 ZNF670 ZNF695 ZNF714 ZNF724 ZNF726 ZNF732 ZNF750 ZNF85 ZNF860 ZNF90 ZNF93 ZSCAN10

Column: pone.0340798.s006.csv--Genes
Genes (932): A2ML1 AADACL2 ABCA13 ABCA4 ABCC1 ABCC3 ABCC6 ACSL5 ACSM2A ACSM3 ACTL6A ACVR1C ADA ADAM23 ADAMDEC1 ADAMTS8 ADCY3 ADH1B ADH7 ADM ADORA1 ADRA2A AFF2 AGR2 AGR3 AGT AGTR1 AIM2 AKR1B10 AKR1C1 AKR1C2 AKR1C3 AKR7A3 ALDH1A1 ALDH1A2 ALDH3A1 ALDH3B1 ALDOC ALG3 ALOX12 ALOX15B ALPK3 AMOTL1 ANG ANKRD7 ANXA9 AP2M1 APOBEC2 APOBEC3A APOBEC3B APOD APOL1 AQP5 AQP6 ARHGAP11A ARHGAP20 ARHGEF4 ARID3C ARL4D ARMC3 ARRB1 ARTN ASB2 ASF1B ASPM ATOH8 ATP11B ATP13A4 AURKB AZGP1 B3GALNT1 B3GNT3 B3GNT5 BCAS1 BCHE BCL11B BHMT2 BIRC5 BMAL2 BMP4 BMP7 BNC1 BRCA2 BRIP1 BSPRY BUB1 BUB1B C1QL3 C4BPA C5 C6 CA12 CA13 CA3 CA9 CABLES1 CACNA1D CALB1 CALB2 CALML3 CAMK2N2 CAPN5 CAPN8 CAPN9 CAPNS2 CATSPER1 CBLN4 CCNA1 CCNA2 CCNB1 CCND2 CCNJL CD109 CD274 CD276 CD55 CDA CDC20 CDC25A CDC6 CDCA3 CDCA4 CDCA5 CDH3 CDH8 CDK5R1 CDK6 CDKN2A CDKN3 CEACAM5 CEACAM6 CELSR2 CELSR3 CENPA CENPE CENPH CENPI CENPM CENPN CEP55 CGN CHAC2 CHEK1 CHIA CHRM3 CHST3 CHST7 CKAP2 CKAP2L CKAP4 CKMT1B CKS2 CLCA2 CLCA4 CLCF1 CLCNKB CLDN1 CLDN2 CLDN3 CLDN6 CLDN9 CLIC6 CLUL1 CNGA1 CNGA4 CNNM1 CNTN1 CNTN5 CNTN6 CNTNAP2 COBL COCH COL17A1 COL4A3 COL4A4 COL4A5 COL4A6 COL7A1 COMP COPZ2 CORO1B COXFA4L2 CPAMD8 CPB2 CPM CRCT1 CRIP2 CRLF1 CRYAB CSAG2 CSRP2 CST6 CSTA CTCFL CXCL1 CXCL10 CXCL13 CXCL6 CXCL9 CYB5R2 CYP2C18 CYP2C9 CYP2S1 CYP4B1 CYP4F11 CYP4F3 DCUN1D1 DDAH1 DDIT4L DDX19B DENND2C DEPDC1 DGKB DGKH DHRS9 DIO1 DLK1 DLX2 DLX5 DLX6 DMGDH DMRT1 DMRT2 DMRT3 DNAH2 DNAH7 DNAJB13 DNAJC12 DNALI1 DNM2 DOK5 DPP10 DPP4 DPP6 DQX1 DSC2 DSC3 DSG1 DSG2 DSG3 DSP DST DTL DUOX1 DUOX2 DUSP4 DUSP9 DVL3 DYNC1I1 DYNLRB2 E2F7 EBF2 ECT2 EDA2R EDAR EDARADD EFHB EFHD1 EFNB1 EFS EHHADH EIF2B5 EIF4EBP1 EIF5A2 ELF3 ELOVL2 ELOVL4 EN1 EN2 ENPP1 EPDR1 EPHA7 EPHB3 EPHB6 EPOR EPS8 ERBB3 ERBB4 ERC2 ERCC6L EREG ERN2 ERP27 ERRFI1 ESR1 EXO1 EYA2 F12 FA2H FAAH FABP5 FAIM2 FAM107B FAM110C FAM3B FAM81B FANCB FANCE FAT2 FBN2 FBP1 FBXO27 FBXO45 FCGBP FEN1 FETUB FEZ1 FGA FGB FGF12 FGF2 FGF9 FGFBP1 FGFRL1 FGL1 FHOD1 FILIP1 FJX1 FLG FMO5 FOLR1 FOSL1 FOXA2 FOXA3 FOXD1 FOXE1 FOXJ1 FOXL2 FOXM1 FRMD6 FSCN1 FST FSTL5 FUT3 FXYD3 FZD10 FZD7 GABRA3 GABRP GADD45G GAL GALE GALNT10 GAP43 GAS2 GBP6 GCH1 GCLC GCLM GCM1 GDA GDF10 GDF15 GDPD2 GDPD5 GFRA3 GGH GGT1 GHR GINS2 GJA3 GJB1 GJB3 GJB4 GJB5 GJB6 GKAP1 GLRB GMPS GNA14 GNAI1 GNB4 GOLT1A GPBP1L1 GPC1 GPD1L GPR158 GPR160 GPR87 GPRC5A GPRC5C GPX2 GPX7 GRHL3 GSTA1 GSTA4 GYG2 GZMB HABP2 HAL HAP1 HAS2 HAVCR1 HELLS HES2 HGD HHLA2 HKDC1 HMGB3 HMGCS1 HMGCS2 HNF4G HNMT HOXA10 HOXA11 HOXA13 HOXA7 HOXA9 HOXC8 HOXD1 HOXD10 HOXD11 HOXD13 HOXD8 HOXD9 HPDL HPGD HPN HS3ST3A1 HSD17B13 HSD17B6 HSPA4L HSPB3 HTR1D HTR7 ICA1 IGF2BP3 IGFBP2 IGFL1 IGSF11 IL12RB2 IL1A IL1B IL1R2 IL1RAP IL1RN IL20RB INA INHBE IQCB1 IRF6 IRX4 ITGA10 ITGA11 ITGA6 ITGB4 ITGB8 ITIH5 IVL IYD JAG1 KCNC2 KCNG1 KCNK5 KCNMB2 KCNN4 KCNQ3 KDR KIF11 KIF12 KIF14 KIF23 KIF2C KIFC1 KIT KLF4 KLHDC7A KLHL13 KLK10 KLK13 KLK8 KLKB1 KLRC1 KREMEN2 KRT1 KRT13 KRT14 KRT15 KRT16 KRT17 KRT23 KRT31 KRT5 KRT6A KRT6C KRT7 KRT74 KRT9 KRTDAP LAMA1 LAMA3 LAMC2 LARP6 LAYN LCE3D LGALS4 LGALS7 LHFPL1 LHX2 LIMCH1 LIPH LONRF2 LRRC15 LRRC31 LRRC36 LRRC4 LTB4R2 LTF LY6D LY6G6C LY6K LYPD3 LYPD6 MAGEA1 MAGEA3 MAK MALL MAP6D1 MARK1 MB MBIP MCC MCM10 MCM2 MCM4 MCM5 MCM8 ME1 MELK MESP2 MFAP4 MICALL1 MKI67 MLLT11 MLPH MMP10 MMP12 MMP15 MMP24 MN1 MSI1 MSLN MT1X MUC15 MUC16 MUCL1 MYBL2 MYC MYEF2 NAP1L2 NAPSA NCAPG NEGR1 NELL2 NFATC4 NFE2 NGFR NHERF1 NHERF2 NKX2-5 NLGN4X NLRP7 NME5 NMNAT2 NMNAT3 NOX1 NPR3 NR0B2 NRG1 NRG4 NRK NRN1 NSUN7 NTRK2 NTS NUDT10 NUDT11 NUDT2 NUF2 NXPH4 OAZ3 OCA2 OCLN OGN OIP5 OLFM1 OLFM4 OTX2 OXCT1 OXGR1 P2RY1 PADI3 PANK3 PAQR3 PAX1 PAX6 PAX9 PBK PCDH19 PCDHA4 PCDHAC2 PCDHB2 PCSK1N PCSK9 PCYT1B PDGFD PDPN PERP PGAP1 PGC PGM2 PGM5 PHACTR3 PHGDH PHLDB2 PI15 PI3 PIGX PIR PITX1 PITX2 PKP1 PLA2G10 PLA2G12B PLA2G3 PLA2G4A PLCH1 PLD1 PLD5 PLEKHA6 PLEKHB1 PLK1 PLK4 PLS1 PMCH PNKD PNMA2 POF1B POLE2 POLQ POLR2J3 POMC PON1 POPDC1 POPDC3 PPBP PPIL6 PPM1L PPP1R14C PPP1R14D PPP1R1B PPP1R9A PPP2R2B PPP2R2C PRAME PRC1 PRDM13 PRDM16 PRG4 PRIMA1 PRKX PRND PRODH PRSS21 PRSS8 PSAT1 PTGFRN PTHLH PTN PTPRU PTPRZ1 PTTG1 QPRT RAB15 RAB17 RAD51AP1 RAD54B RAET1L RAP1GAP RASD1 RASSF7 RDH12 REEP6 RFC4 RFC5 RGMA RGS11 RGS17 RGS7 RHCG RHOBTB2 RHOU RHOV RNASE7 RND3 RNF168 RNF212 RNF39 ROR1 ROS1 RPGRIP1 RPL39L RSPH1 RSRC1 RYR2 S100A12 S100A2 S100A3 S100A7 S100A7A S100A8 S100A9 S100P SACK1C SACK1D SACK1F SBK1 SBSN SCGB2A1 SCGB3A1 SCIN SCN4A SCN7A SCNN1A SCNN1B SDK2 SELENBP1 SEMA3D SEMA3E SEMA4G SEMA6D SERPINA3 SERPINB11 SERPINB13 SERPINB2 SERPINB3 SERPINB4 SERPINB5 SERPIND1 SERPINE1 SESN3 SFN SFTPC SGK2 SGMS2 SH3BGRL2 SH3BP1 SH3RF2 SHCBP1 SHOX2 SIM2 SIX1 SIX2 SKP2 SLC13A5 SLC16A1 SLC16A4 SLC1A1 SLC26A4 SLC26A9 SLC27A6 SLC2A1 SLC34A2 SLC39A2 SLC41A2 SLC43A3 SLC44A3 SLC44A4 SLC47A2 SLC4A11 SLC4A4 SLC5A9 SLC6A15 SLC6A20 SLC6A3 SLC6A8 SLC7A8 SLC9A2 SLCO1A2 SMC2 SMO SMOC1 SMPDL3B SNAI2 SNED1 SNTB1 SORBS2 SOST SOSTDC1 SOX11 SOX15 SOX2 SOX21 SOX7 SPATA6 SPC24 SPC25 SPDEF SPINK1 SPINK4 SPIRE2 SPOCK3 SPP2 SPRR1A SPRR1B SPRR2A SPRR2B SPRR2D SPRR3 SPRY4 SRD5A2 SS18 ST3GAL5 ST6GALNAC1 ST6GALNAC2 STARD5 STC2 STEAP4 STK32A STON2 STS SULF2 SULT1C2 SUSD2 SYT12 SYTL2 TBL1XR1 TBX18 TBX3 TCEA3 TCEAL8 TDRD10 TDRKH TESC TFAP2A TFF3 TFPI2 TFRC THAP10 THOC3 THSD7A TJP3 TK1 TLE2 TM4SF4 TMEFF1 TMEM117 TMEM125 TMEM158 TMEM40 TMEM45A TMEM45B TMEM63A TMEM63C TMEM92 TMPRSS11A TMPRSS11B TMPRSS11D TMPRSS11F TMPRSS2 TMPRSS4 TMPRSS6 TMT1B TNFSF15 TNNC1 TNNC2 TNS4 TPD52L1 TPX2 TREM1 TRIM29 TRIM59 TRIM7 TRIP13 TROAP TRPA1 TRPC6 TSPAN4 TSPAN8 TTF2 TTK TTL TTLL6 TTLL7 TUBB3 UBD UCHL1 UCN2 UGT1A6 UGT2B17 UGT8 UHRF1 ULBP2 UNC5CL UPK1B USP44 VANGL2 VEPH1 VIL1 VSIG1 VSIG2 VSNL1 WASF1 WDR72 WFDC10B WFDC3 WFDC5 WNT2B WNT7B XCL2 XG XKRX YEATS2 YPEL1 ZFHX2 ZIC2 ZIC5 ZMYND10 ZNF117 ZNF215 ZNF254 ZNF341 ZNF488 ZNF626 ZNF639 ZNF695 ZNF703 ZNF711 ZNF718 ZNF737 ZNF750 ZWILCH
